Gene lists read by software from the paper's tables and supplementary files (Rummagene). Names were converted to human gene symbols, whatever the organism studied; row order is not kept.

Genes (5): FGF19, FGFR1, FGFR2, FGFR3, FGFR4
Column: cbm-18-490.nxml--Gene
Caption: **Table 3**  The demographical and clinicopathological characteristics of patients who had FGFR and FGF19 amplificationsFGFR4FGFR1FGFR2FGFR3FGFR1; FGFR4FGF19

Paper: PMC8185861
